Paper: PMC9734044
Source: Rummagene, which extracts columns of genes from supplementary tables. Genes are given as human symbols even where the study used another organism, and not in the table's order.

Column: 41380_2022_1724_MOESM2_ESM.xlsx-S3_Patient-control_comparisons-Assay; 41380_2022_1724_MOESM2_ESM.xlsx-S4_BD1-control_comparisons-Assay; 41380_2022_1724_MOESM2_ESM.xlsx-S8_Associations_proteins-drugs-Protein
Caption: strongly (median rho = 0.87 in both the SBP-S and SBP-G). The proteins with >**2**  Supplemental material 2
Genes (90): ADA, AGRP, BSG, CA9, CASP3, CCL11, CCL19, CCL2, CCL23, CCL25, CCL3, CCL4, CCL8, CD40, CD5, CD69, CDCP1, CHI3L1, CSF1, CST5, CSTB, CTSD, CTSL, CX3CL1, CXCL1, CXCL10, CXCL11, CXCL13, CXCL16, CXCL5, CXCL6, CXCL9, DNER, EGFR, ERBB2, ERBB3, ERBB4, ESM1, EZR, FAS, FGF19, FOLR1, FURIN, GAL, GDF15, HGF, ICOSLG, IL10RB, IL18, IL27, IL6, IL6R, ITGA1, KITLG, KLK11, KLK6, LEP, LIFR, LILRB4, LITAF, MIA, MICA, MMP10, MMP7, NGF, NTRK3, PAPPA, PARK7, PECAM1, PGF, PRL, PRSS8, SIRT2, SPON1, TEK, TF, TGFA, TNFRSF10B, TNFRSF11B, TNFRSF1A, TNFRSF1B, TNFRSF4, TNFRSF9, TNFSF10, TNFSF12, TNFSF13B, TRRAP, VEGFD, VIM, WFDC2
